Paper: PMC9669397 (part 2 of 2)
Gene lists read by software from the paper's tables and supplementary files (Rummagene). Names were converted to human gene symbols, whatever the organism studied; row order is not kept.

Column: mmc4.xlsx-TSC_down_DEGs-Name
Genes (1595): RGS5 GNB3 BRSK1 LEFTY2 CRIPTO PRRX2 VAT1L ERG LHX1 DLG4 SOX8 DRAXIN FAT4 HP CCDC148 SNCA TRIM71 RHBDL3 MEGF6 SCG5 TMT1B NELL2 CRYBB1 CERKL MMP25 LEFTY1 EGFLAM ZNF134 TTC21B GALNT13 FAM227A CPEB1 HNF1B LRRTM4 TRIB2 SHISA2 GRM1 RIMKLA FA2H SLIT2 EDA GDAP1 MCOLN3 PHF24 BCL11A USH2A ADAMTS8 NPR2 PCDHB15 ACOX2 SPRY2 CA10 SLC38A5 FRMPD4 UST CHST4 SNAP25 UNC13A ST3GAL5 PMAIP1 NRXN1 MARK1 MYO3B SLC47A1 SLITRK2 CTSV PRSS35 UGT3A2 TUBB4A PAMR1 NEURL1B SHISAL2B CCM2L FGF12 RARG KCNN2 FRY SEMA3E TNMD MYOCD KLHL13 NPY5R SP140 DLGAP3 LRRK2 SRSF12 SCG3 SLC25A48 WDR35 LRRC2 TUBB2B KCND2 NGFR DENND5B FAM124A WFDC1 GALNT16 CNTNAP2 SP5 ZNF546 KCNS3 WNK3 TMEFF1 AP3B2 SEMA6B N4BP3 ARHGAP4 FBLL1 ZBTB46 MAPK8 ZIC2 OLFML2B UPK3B LPAR4 PKNOX2 MYEF2 ENPP2 PELI2 RBFOX1 ANKRD18A GJC3 HMCN2 SATB2 SEMA4A PRODH TMEM47 EPDR1 WIPF3 KCNJ8 NEXMIF MSC DNAJB5 HMSD ZNF792 ABHD17B FOXC2 KCNAB2 CACNA1G PTCH1 KCNJ12 TRIM54 CR2 DPYSL4 STK32B IDO1 SH3RF3 RBMS3 ZFHX2 TRDMT1 WFIKKN1 DTNA NRG2 NINL ODAD1 ARMCX4 PBX3 IFITM1 TAFA5 RASL10A C4orf51 NTNG2 ATP8A1 NREP COL26A1 CAPRIN2 CACNG8 TNFSF11 PTGS1 FLRT2 NDRG4 LHFPL4 PTGIS CYLD LDLRAD4 ZCCHC12 CDH7 SLC35E4 AKR1C1 KCNQ2 HEY2 ADAMTS12 CACNA2D2 ABI3 LCK HS3ST2 NUDT10 CRMP1 POLR3G ADAMTS10 PYY MAP4K1 SATB1 HHIP PPP1R17 TEAD2 PTPRT FAM184B CYP27C1 SPATA17 NECAB1 PCNX2 MAMLD1 ZFP92 HIPK2 COL2A1 HAAO PLPPR1 VSTM4 DPEP1 KIF19 KIT LAMC3 UGT3A1 KCNMB1 ZNF181 ADAM23 BARX1 THSD7B IFITM2 CHST7 BMERB1 VENTX COL18A1 SHISA9 TTYH2 CUX2 ALKAL2 KCNA2 RAMP2 CALB1 KIF5C CCN2 JAM2 SOX3 GFPT2 VASH2 ACTN3 STMN2 DEPTOR IL12RB2 NOS1 SALL4 NAP1L2 NEGR1 MIPOL1 LOXL4 NCR1 ZNF469 MFAP3L USP51 TBC1D16 IQSEC3 SPOCK2 CMKLR1 STX1B GABRB3 DLEC1 GRM8 C1orf54 GRIN2B TIGD4 NDST3 PRIMA1 STC1 DKK1 KIAA1958 SIX2 ROBO3 EMX1 ZNF280C PGAP4 HLTF FAM20A ZNF385D BEND5 FAM86B1 PLPP1 BSN P2RY1 WSCD2 PYGM GRID2 RASGEF1A ZFPM2 LINGO2 PROKR1 PNMA8A SH2D3C CTNNA2 ITM2A STAC MYBPC2 ARRDC4 DZIP1L MARCHF11 NTN3 SYNDIG1 TCEAL3 FGF16 ATXN7L1 HLA-DPA1 STK39 CDON SPON1 PCBP4 BCL7A VWCE ZFAND4 CNTNAP3 SAMSN1 NNAT GPX2 CYP4X1 AGMO ECEL1 ASRGL1 ODAD2 SOX21 SLC24A2 KIF21B MRGPRF MEI4 IGLON5 RENBP DENND2C FAM131B CCDC3 TMEM121B CA4 DCAF12L1 DCHS1 CACNA1A PPP2R2B RGS17 OXCT1 PLEKHO1 ZNF667 BEX5 RAI2 MATN4 SYNGAP1 ALMS1 BRD3 ZNF608 PPP1R1B MOBP IRAK3 SLC38A4 NECAB2 ST8SIA3 CFP SMCO4 RIMS4 BEST2 HAPLN3 TMEM132B NMNAT3 CACNA2D1 KEL SULT1C2 ERICH2 BMPER FAT3 IRX3 TMEM178B KATNAL2 ARHGEF6 DCLK1 MYRIP BCL11B C1QTNF4 ITM2C GNGT2 PPP1R3C DMRTA1 CAPN13 EFCAB6 EDNRA HTR1A MKX KCNJ6 TENT5B FBXO15 SALL3 CHSY3 CYP2S1 SPATA13 ST6GALNAC5 COX7A1 C1orf226 KCNIP3 TRO IL7R CXCL5 SORL1 ZNF616 GALNT5 LAG3 ADRA2C UNC5A MUC12 CDIP1 FGFBP3 PLPPR5 GAL HECW1 SEMA5B XKR4 PPP1R1A EOMES VANGL2 HPX ANKS6 PPP1R26 SYT9 SULT1C4 CLGN RCBTB2 NUTM1 ZNF30 GPRIN2 CYP46A1 PCDH10 WDR54 FGF13 ARHGDIG GRM4 DCC CCL26 APCDD1L ITGA4 LRRC3B INHBE ADSS1 AFF2 CDK14 MBTD1 SLCO4C1 FOXF2 PCDHB14 SLC12A1 LZTS1 DCX AQP4 SNURF SEC14L5 CA11 TRDN PDPN MMP10 FOXI2 MAPK11 ADGRG2 FOXF1 CHRDL1 ZNF711 KCNK12 POU6F1 SLC9A5 VCAN FAM13C MCF2L2 KIF1A RAP1GAP2 FGF17 ST6GAL1 ZNF519 RTP1 P2RX5 ATP6V1G2 KCNB1 ZFYVE28 PROX1 TNFAIP6 XKR5 DNMT3B MAPK12 HFM1 MAMDC2 CLVS2 SNX21 IGSF1 NMRK2 PLP1 NMU EGF CABLES1 CP SMIM10L2A EBF2 NKD1 CRABP1 CSMD2 CNKSR2 ECSCR GAL3ST3 PURG MATK GRIA1 DLK1 SYN3 CTCFL COL9A1 SPOCK3 ERMN CER1 PRDM14 KCNK17 KCNT2 ANTXR1 STK33 SLCO5A1 GPC4 HDGFL3 LPAR6 PCOLCE VEPH1 PGM2L1 SOBP TOX3 KLK13 MMP24 COL5A3 ENHO CXCL12 MAP3K21 POU2AF3 MAD2L2 DNM1 CBX2 DNAH11 GSTM5 MAPK10 SPTSSB GPX7 CACNG7 MEIS3 PAPSS2 DLL3 UNC5B NCAN ANK2 ST8SIA5 C3orf18 ZSCAN10 SLC7A14 RAB3C ZNF613 CDH6 MCC BAALC FOXQ1 CTSK PTX3 TMEM151A SEPHS1 H2BC9 GAP43 NTM INPP5F PSD3 SLC5A9 PTGES3L GLI2 SYNPO2 UTF1 ARHGEF26 LASP1NB TLCD3B CAPN5 CD72 LAMP5 TBX15 RORA VRTN SCUBE1 FREM1 LRRC34 ELN SLC51B MAP3K15 VWA2 HSPB2 PCDHGB7 CCN3 PNMA8B C2CD4C GALNT8 ALDOC SOX18 TRIM36 BEGAIN PALD1 PIF1 GPC2 NPY1R B3GAT1 LHFPL1 FZD8 SMAD6 NFASC ZSCAN2 EPHA7 PAQR5 NCKAP5 CILP2 RET DSCAM RUNDC3A PCDH11X CHST1 PLPPR3 DRD4 NEXN RAB37 GPM6B NFIA DHRS3 PSIP1 SCN8A SLC17A9 BICD1 SEZ6L2 CAMK4 NKX1-2 FAM227B ANKRD29 DAGLA LRCH2 DAZL NUAK1 GNG4 NME4 FAAH2 BEND4 PARD6G STEAP2 CNMD ANKRD13B GLYATL1 GAB3 ZMAT4 HS3ST5 IRX1 SKIL LRRCC1 CEP170 PLPP2 F8 ARC GGT1 DPEP3 APELA NPAP1 CYP2U1 SLC13A5 GPR27 ZNF614 FNDC5 PRKCB DOK5 APOA1 THEMIS2 DNAH2 GSC COL4A4 TM6SF1 DSCAML1 OSCAR HSPA1L F13A1 TMTC1 FXYD7 TMEM232 DZANK1 GABBR2 HTR3A SNCB IHH LHX6 MYRFL DIPK2A CSDC2 KLF1 ELAVL3 ADGRA2 KCNK10 PDE4B CRYM SHISA3 SHH GNAL ZBTB12 SLC16A7 PRB3 SLC35F3 ZNF48 PCDH8 CDX4 MLLT11 SMARCD3 ADA2 NTS CCNA1 IL17RD IRX5 SARDH ST6GALNAC3 PDE9A NOX4 SLC22A2 ATOH1 ATCAY CRYGD KLKB1 ADD2 SERTM1 NPTXR CNNM1 CST1 TXNDC16 ZNF483 HMCN1 ARHGEF19 SPX P3H3 NODAL LRRC4B ARSL POLN DYNC1I1 LCTL TSPOAP1 MYSM1 PCDHGB6 PCDHB5 CRIPTO3 HMGN5 ARAP3 PDE1B FBXO27 NCAM1 DYDC2 COL23A1 FST SHC2 CALN1 NPAS4 PAK5 B3GALT1 ZNF610 HCN1 PIGM CIART PTK7 SLITRK5 ASPHD1 ARHGAP33 SPRED1 LYL1 MARCKSL1 CFAP46 PRKG2 KLF7 ASTN1 PLXNA4 NOS1AP ADAMTS19 NANOG SLC25A21 LPL DCLK3 PROK2 H3C8 DOK6 CARMIL3 GPR83 CTNND2 RGS8 CADPS ATP8B2 SYP FUT2 STARD9 NGEF DYRK3 CH25H TMSB15A GLS2 ADAM11 ADGRV1 NETO1 GDF3 ORAI3 C16orf89 PEX5L DDX25 MEX3A RIMS1 SPATA6 ADAMTS16 SCN4A C1orf94 ST8SIA2 SP4 PFKFB3 FNDC1 KCND1 CACHD1 EXOC3L2 NAALADL1 CPT1C LCA5L ACBD7 JAZF1 LPAR3 PKDCC CEND1 RARRES2 LRAT TMEM132D CPO CFAP20DC CECR2 GALNT17 ST6GAL2 RORB CYP2B6 SYT11 SOX2 LOXL3 FUT9 BST2 MMP23B MARCHF3 NUDT11 GATM ACVR1C KBTBD11 FOXH1 CXCR4 SHF BRINP1 PABPC4L HRH3 RAB39B KLHDC8A SHISAL1 SCN9A PLPPR4 ALDH3A2 CFAP69 PMEPA1 GPR55 TSGA10IP JARID2 EMID1 SYN1 CYP27A1 NOVA2 MPPED2 FMN2 PDE7A NCS1 JPH1 LINGO1 CR1L OLFM2 IGFBP6 CLCN4 NKAIN1 SNCAIP SLC14A2 PCSK1 DLGAP2 KCTD6 FSCN1 PCDHGB2 HMGB3 TAGLN3 PTPN5 ASTN2 GPC3 ZNF660 AR OXER1 FSBP PDK3 PDCD1 ZNF25 ADAMTS13 ABRAXAS1 PODXL2 SLC16A9 PDZD4 ADRA2A FAM43B PIM1 HIF3A CCDC78 DNM3 CNFN VWF ARMH4 SPSB4 CXADR ARHGEF15 GRB14 ASB5 ATP1B2 NRG3 EDIL3 FAM107A TNFRSF11B FGF10 SYT1 PSD CCDC169 AIRE AASS MACROD2 AMBP CXXC5 TECTA ZNF470 PIANP KIAA0825 CFAP263 SNN KDR RIPOR3 THBS2 PIPOX BCL2L14 SOX12 POU3F1 ZMYM2 HAGHL IQSEC2 SPTBN2 EPHB2 LSAMP SOX10 GPR19 MAGEB17 ZNF157 AMER3 STAC2 PCED1B TTLL6 TERF1 CADM3 ZNF730 PODN HDAC9 KCNQ3 HLA-DPB1 GKAP1 RGS6 NPW TTBK1 APOB GNA14 CACNB1 KLHL3 MAGEE1 TNNC2 CERS4 CHGB PDE6B FAM167A HCN4 GSG1 HPGDS JMJD1C GJA1 C16orf96 SPATA16 NTRK3 OLFM1 EPHA4 FLT4 CELF4 FNDC4 CHD5 EPHB1 PTPRZ1 MDH1B GFRA1 CADPS2 NOVA1 RHOQ SORCS1 L1TD1 LNP1 CSPG5 UNC79 PNPLA5 ZMAT1 COLGALT2 ZNF844 CDH2 GPR3 ADGRA1 SLC16A2 RYR2 PDE5A DTWD2 FN1 ZNF618 TM4SF18 APBA2 GAD1 KIF26B SLITRK3 RBPMS2 ZIC5 C8orf34 JPH4 VSIG10L TUBA1A GRIK4 PAX6 GFRA2 CYP26A1 NALF1 GCNT4 HS3ST4 COL22A1 MAF DNER FAM174B CDH26 YPEL1 RASL10B VSTM2B CD248 L3MBTL4 VIM LPCAT1 SMO TOX TSPAN33 ACAP1 HOXB1 ICAM3 PLEKHB1 B4GALT6 ATP1A2 SMIM24 SPIB NR1I2 CNTN2 MID2 ST3GAL2 ID1 PORCN CDHR1 FAM221A SLITRK4 ONECUT2 COL11A1 ARHGAP22 GCK QRFPR PTPN13 LRRC49 PPP2R2C IFT81 CAPN11 MN1 TCEAL5 SLC22A3 CAMK2N2 HSPA12A CCDC40 TBKBP1 TMEM229A AMIGO2 HS3ST3A1 HTR7 PRR18 GJC1 CCDC74A KCTD8 NRG1 TLL2 FZD9 ITGA9 PGBD5 TLR2 ARHGEF10 PPP1R3B KCNH8 PHC1 PF4 ZDHHC15 DUSP2 PAIP2B TUNAR CXCL6 ADAMTS4 FXYD6 FZD3 ADCY2 C11orf87 SPOCK1 CCDC92B TOX2 FAM78B B3GALT5 SCARF1 TCEAL2 MANEA OTUD7A RCAN2 EFHC2 ERC2 SLC35F1 SEMA3F LFNG CD177 CRTAC1 ARHGEF10L GRIA3 REEP2 SYT14 SYT2 SEMG1 B3GNT7 RUNX1T1 STOX2 LKAAEAR1 TAFA4 LAPTM4B MYOZ3 BOC CCNJL KIRREL1 CHST9 TMEM200C TMEM35A C10orf143 F10 PRRT2 ITGB5 FAM110C GJA4 AP1S2 TEK DTX3 RGN FAM53A SPINK5 TNFRSF8 CD7 CPNE9 SIPA1L2 AK4 RADIL EPHA3 PNMA3 CHST13 CHGA CNTN3 FZD7 RCOR2 GRM2 SBK1 ARHGAP36 SLC7A3 SMAD1 ZIK1 BEST4 PRR35 FOXJ1 SH2B3 NEO1 DOCK2 POU2F2 CABP1 SP8 CCDC112 RBFOX3 MYMX KLHL14 B3GNT9 LIMD2 TMEM88 ERBB4 ZNF239 MCF2 PLXNB3 FOXA2 SYT13 TEX15 CFAP95 MRO PBX1 NR5A2 FRAT1 NOTCH4 SHC3 MLXIP ZNF501 PROCA1 TNS2 HACD1 CCDC80 SACK1E P2RX1 LRRC17 ACSBG1 CALCR TRH C1QL1 ABTB3 TSHZ3 SYNDIG1L NALF2 FRMD5 PHF21B DLL1 PTPRG IGFBPL1 CBR3 CLCN1 ZNF385B FABP6 SEMA3A CXCL3 NPTX2 NEFM DUSP26 PABPC3 FSTL4 ABHD12B ROBO2 PAH DOCK10 EPHX3 SMOC1 AGMAT PCDHGA8 SLC9A9 DCAF12L2 BRSK2 RASD1 ZKSCAN7 GLIPR2 COL14A1 MFGE8 CYP2R1 TTC39C RASSF4 UGT8 EML1 MATN3 ADCYAP1R1 FAXDC2 ANKS1B NANOGP8 PTGER2 ZNF219 JMY TSPAN7 TRIM46 GRIN2A PPP4R4 CYYR1 GHRHR MEGF10 CAMKV DCHS2 HHLA1 PDK1 IFT70A EVA1C PCDHB10 ZNF649 PPP1R16B ANKRD35 KCNN3 CDH11 PCDHA6 RHEBL1 GLIPR1L1 CACNA1F ADAMTSL2 POU5F1 MEX3B LRRC55 RTN1 MIXL1 TRAF5 FRAT2 NPAS1 SH3BGR ITLN2 PCDHGA5 SIT1 TMEM178A LRFN5 FGF8 GDAP1L1 SUSD5 PCDHA11 VIL1 LDB2 TBXAS1 FBXL13 RASD2 SH3GL2 CDH8 IGDCC3 ETNPPL SPRY1 COL6A2 JAML PLEKHG4 UNC5D CCDC181 ARHGAP9 ADAP1 TMEFF2 LRRC9 CHST2 PRDM11 ELFN1 MYO3A THBD GABRA5 SOX17 PLXNC1 THBS4 ZFR2 ZIC3 ADCY8 PREX2 PTBP2 C1S CACNB4 TBX6 MAGI2 DIAPH2 SV2A DENND11 PPFIA4 AURKC KLHDC7A JPH3 GNG2 CYTL1 PDGFRA CCDC152 BCL6B MCTP1 AEBP1 TVP23A TSLP NYAP1 AFP GREB1 CACNA1B H3C6 FOXO1 GPR173 NFATC4 ZNF423 LRRC75B RFTN2 RCN3 HLA-DOA ANGPTL2 DISP3 TTC29 RESF1 COL7A1 FAM124B FOXD3 OTX2 LRRC4 MSI1 COL13A1 GLT1D1 SEMA6C MYH2 CCL2 SLC4A8 NBEA SALL1 CCDC160 EFEMP2 BEX1 INSM1 CACNA1D DERL3 C19orf85 ADCY1 GPC6 CPT1A CHN1 FOXP1 DLGAP1 ZNF775 AIF1 VSNL1 GATA4 CNKSR3 ENO3 OR52A1 TRABD2B NT5M PRKCG MMP16 GPR176 WIF1 WASF3 ETV1 SULT4A1 CCDC88A AQP5 SCG2 JAKMIP3 PIK3R5 GALNT12 TNFRSF11A PKLR EMILIN3 FKBP10 CGNL1 SCGB3A2 FZD4 PNMA8C RASL12 GRIK3 DOC2A AGBL4 EBF3 PDE3B GRIA4 ZDHHC22 NDNF SALL2 PRDM16 COL11A2 DAPK2 PRR16 SLCO1A2 LRGUK PIM2 AUTS2 ALPK3 ZSWIM5 LGI2 CCDC177 LRIG1 SNTG2 TMEM150C FGF4 SSC5D GLI1 ADAMTS5 JAKMIP2 MDGA2 PELI1 INSYN1 DLG2 MYL4 SYNGR3 ZCWPW1 ZGRF1 IGSF21 ITPRID1 NAP1L3 HYCC1 DTNB FNDC10 PCSK9 MAP1B TRIM22 SYT4 ROR1 PDGFRB SMPD3 TMEM145 IL23A VASH1 ADAM33 SYT3 ADAMTS14 DTX1 HESX1 DGAT2 CCDC172 TMIE TNNI3 DPF1 EPHA6 PROC APLNR SCN4B AMPH CACNA1E DOK7 CHST8 VIPR2 FRZB WIPF1 DBN1 SAMD3 ITGA7 CA14 MYL10 USP13 SLC6A17 CCK BMP2 SOX4 IRS4 PLCH1 SPIN2A MUCL3 SLC45A3 PDE6G OSBP2 C17orf100 CNR1 HES3 DPPA4 COL5A2 KIZ KIF5A PRKAR2B SLC16A14 LRRC20 TENM1 RELN KNDC1 TNNC1 GNAO1 MFAP2 STAR ZSWIM3 TCN2 TMEM108 UCHL1 GABRQ FAM20C FGF19 SCNN1A CABP7 CPXM1 CYBRD1 ADGRB1 DLEU7 C22orf15 MACROH2A2 NTNG1 AOX1 GRIK5 ARMCX2 POU5F1B TMEM98 CERS1 OPCML CBLN1 MAFB C13orf42 CSPG4 CADM4 FOXA3 MYH11 EMILIN1 KANSL1L SSTR1 MGAT4C IRF4 SHISA7 SLC8A2 KHDRBS2 FGF2 SGCG HTR2C ADARB2 CNTN1 GLIS1 AKR1C3 PRUNE2 USP44 PTP4A3 PDE1C TMEM151B SELENOP KCNMA1

Column: mmc5.xlsx-Sheet1-Primer_name
Caption: Table S4. Primer list and sequences, related to Experimental procedures
Genes (19): SOX1 TEAD3 DPPA3 TP63 GATA3 KHDC1L NANOG CAST HLA-G PTGES DAB2 PAX6 GATA2 SDC1 DNMT3L RPL3 CDX2 MMP2 TFAP2C
